Gene lists read by software from the paper's tables and supplementary files (Rummagene). Names were converted to human gene symbols, whatever the organism studied; row order is not kept.

Genes (10): CD8A, SPI1, CD3E, FN1, VWF, CD4, ACTB, MS4A1, BCL11A, DCN
Column: media-1.xlsx-ED_Table_1-Target

Genes (393): DBNDD2, CD248, LAPTM5, ITGB8, SLC2A1, BIRC5, PTX3, AIF1L, FILIP1L, CHI3L1, CEP55, ID4, ITGA1, APOE, AEBP1, CDK1, PTPRB, SLC7A1, LUM, ITM2A, KIF11, IVNS1ABP, NTRK3, AKAP12, BGN, TOP2A, CRYAB, VWA1, SPI1, TAGLN, GIMAP7, IFI30, C3, LTBP2, ITGBL1, ANLN, INSR, ASPM, OLFML2B, GAP43, CSPG4, ANGPTL2, COL18A1, MS4A6A, PI3, LYZ, PODXL, AIF1, TPX2, PDGFRB, TMEM158, AMER2, NAMPT, IGFBP3, ERMN, LSR, RRM2, PRCP, MT1X, GFAP, TK1, KLK6, PLVAP, CDK18, EEIG1, LCP1, CD68, CADPS, SLAIN1, ALOX5, UGT8, SLC39A14, PLEKHB1, HYAL2, ISLR, PTGS2, DYSF, KIF23, SERPINA3, IGFBP5, TRPC6, ACVRL1, THY1, C1S, LGALS3, SGO2, OGN, LRP1, HCN2, CAPN3, ATP10A, TEK, EGFL7, ADAMTS2, HECW2, TGM2, CXCL8, MMP7, CLEC5A, ATP1B1, SPP1, DNM3, HIGD1B, H1-5, PCSK6, FMOD, ABCA2, ARHGEF17, CAPG, SOD2, GNG7, CALCRL, COL5A1, LIMS2, RGS1, CADPS2, CTHRC1, SLC39A10, FGFR2, COLEC12, CKAP2L, ENPP2, COL1A2, CD74, C1R, TIMP3, MCF2L, NRCAM, EDNRA, NBL1, SLC6A13, AFAP1L1, MAFB, ABCA6, NPDC1, LMNB1, PECAM1, TGFBI, TNXB, HTRA1, ASPN, EDN3, TYMS, S100B, SLC38A5, CENPE, TNFSF13, A2M, CLDN11, MT2A, RGCC, PRELP, CA12, GPCPD1, HMOX1, ALOX5AP, CHI3L2, ESM1, KPNA2, GJC1, CCNF, DCN, MKI67, SPOCK2, PLXNA2, TBX2, UBE2C, NKX6-2, KDR, GPER1, TYROBP, FPR3, MFSD2A, STC1, SPAG5, ADGRG6, MS4A7, DEPDC1, MYL9, LAMA2, GSN, POSTN, PLP1, KNL1, CCDC102B, CARNS1, MMP9, IFI6, HJURP, CYTL1, TYMP, EPS8, CYYR1, SEMA6B, SMC4, SLC6A1, KIFC1, LOX, HMMR, JUN, DLL4, EGR1, SERPINA1, ENPEP, ZNF703, PTPRZ1, LRRC32, TNFAIP2, MOBP, UACA, CD93, EDN1, SLCO2B1, ATP1A2, CD163, PMP2, HILPDA, CNDP1, PRR11, PCDH18, HAS2, H2BC9, ABCB1, PDPN, ELOVL7, MGP, IFI27, ACTA2, MYBL2, COL3A1, ABCG2, TMEM144, CD14, DOCK5, LAMC3, MAP7, HELLS, CD300A, PIP4K2A, FBLN1, JAM2, BST2, ABCA9, RAMP2, COL6A1, ECSCR, FAM20C, FCGBP, FN1, CTSS, TNC, RGS3, VWF, KCNE3, TFRC, PDGFB, MMP2, CEMIP, H1-2, COL5A2, NPC2, FOXM1, FCER1G, SFRP2, PRKG1, MAL, OLFML3, DTNA, CYP1B1, CDH5, PTGDS, CTSK, CD34, MELK, KIAA1755, SFRP4, MOG, SLC44A1, NR2F2, BUB1, STAB1, NCAPG, S1PR3, ABCA8, FEZ1, C7, APOD, OLIG1, SNAI2, TCN2, ITGA6, FBLN5, CYBB, C1QC, FCGR3A, TPM2, COL6A2, DIPK2B, PTTG1, TM4SF18, GPNMB, DUSP23, SLC11A1, APCDD1, F3, MT3, CRIP1, ROBO4, VEGFA, PCDH12, APLP1, CPD, S100A9, ADGRL4, HSPG2, FBLN2, ITGB2, MSR1, FHL2, DPEP1, CENPM, NR2F1, MYCT1, CLDN5, CTSB, TM4SF1, CALD1, TUBB2B, ICAM2, CFI, PLXND1, RNASET2, SLC7A5, CLEC14A, MATN3, C1QA, RNF152, PLK1, COL1A1, ADAMTS1, ACE, PAPLN, ACSL5, PCDH17, CNTN2, SELENOP, PLXDC1, MBP, NOTCH3, H4C3, C1QB, CLU, FTL, NHERF2, CCNB1, DOCK9, NTRK2, SLC7A11, ITIH5, COL5A3, CAVIN2, ADGRF5, SPOCD1, FLRT2, TFPI2, COL6A3, ARHGAP11A, CERCAM, SEMA3F, LIF, RDH10, COXFA4L2, SOCS3, CSF1, FLT1, TF, ABCC9, ENG, CORO1A, CSF1R, QDPR, TACC3, CNP, CKS2, IGFBP2, KCNMB4, SLC24A2, APLN, MYRF, CLDND1, AQP4, TRIM9, NUSAP1
Column: media-1.xlsx-ED_Table_6-gene

Paper: PMC10996707
